Paper: PMC6414286
Gene lists read by software from the paper's tables and supplementary files (Rummagene). Names were converted to human gene symbols, whatever the organism studied; row order is not kept.

Column: NIHMS976586-supplement-1.docx-6-GENE
Caption: and obese (BMI≥30). Further information about SAGE can be found in the Supplementary Text **Supplementary Table 1**
Genes (7): ADCY9, ADRB2, ARG1, CRHR2, SPATA13, SPATS2L, THRB
